Paper: PMC12534490 (part 2 of 4)
Source: Rummagene, which extracts columns of genes from supplementary tables. Genes are given as human symbols even where the study used another organism, and not in the table's order.

Column: 41598_2025_20307_MOESM1_ESM.xlsx-Table_S6-BCR_Signaling_Pathway_Li_et_al
Genes (64): VAV1, BCL10, CD81, RASGRP3, PPP3CC, CHP2, PIK3R3, PTPN6, PIK3R2, CHUK, FOS, CR2, CD22, NFATC1, NFATC4, RELA, CD19, NFATC3, AKT1, PIK3R1, IKBKG, PLCG2, SYK, AKT3, VAV2, PIK3CA, NRAS, PPP3R1, PPP3CB, JUN, NFATC2, LILRB3, IKBKB, CD79B, VAV3, CARD11, BTK, INPP5D, NFKB1, LYN, RAC3, CD72, NFKBIE, AKT2, PIK3CD, KRAS, PIK3CG, CD79A, HRAS, PIK3R5, FCGR2B, RAC1, MALT1, RAC2, GSK3B, IFITM1, NFKBIB, NFAT5, PIK3CB, PPP3CA, PRKCB, NFKBIA, BLNK, PPP3R2

Column: 41598_2025_20307_MOESM1_ESM.xlsx-Table_S6-Chemokines_Li_et_al
Genes (95): DEFA5, SLIT2, SEMA3D, CXCL2, CCL3L3, CCL18, DEFB1, FGF10, SEMA6C, PLAU, CX3CL1, CTSG, CXCL11, SEMA3B, SEMA4D, CCL13, SEMA4B, SEMA4G, EDN3, CCL22, TYMP, CCL16, SEMA3A, CXCL17, EDN1, PF4V1, SEMA3G, DEFA3, CXCL9, SEMA7A, LECT2, CCL8, PPBP, SEMA6B, SAA2, CCL4L2, CCL11, EDN2, RNASE2, CCL27, SEMA4F, CCL1, CKLF, CXCL5, CCL21, SEMA3E, SAA1, XCL2, CCL24, CCL15, PF4, SBDS, CXCL14, CXCL10, CCL17, DEFB104A, FGF2, XCL1, CCL26, SEMA6D, CXCL13, CCL20, CCL23, DEFB103A, CXCL3, SLIT1, CCL5, SEMA6A, CXCL16, CCL25, SEMA4A, SEMA3F, C5, CXCL6, CCL4, SEMA5A, TNC, CMA1, CCL7, CXCL12, DEFA1, CCL14, CCL28, SEMA4C, C3, CCL3, CXCL1, SEMA3C, CAMP, HTN3, CCL19, CCL2, PROK2, SEMA5B, CCN1

Column: 41598_2025_20307_MOESM1_ESM.xlsx-Table_S6-Chemokine_Receptors_Li_et_al
Genes (44): CCR9, LTB4R, LTB4R2, PLXNA2, CCR5, C5AR1, GPR17, RXFP3, CMKLR1, CXCR3, CCR3, PLXNB3, CCRL2, CCR7, PLXNC1, GPR33, CYSLTR2, PLAUR, ROBO2, GPR32, PLXNB2, FPR2, XCR1, CYSLTR1, CX3CR1, ROBO3, EDNRB, PLXNA4, FPR1, PLXNA1, ROBO1, CXCR5, CXCR6, PLXNA3, EDNRA, CCR4, CCR10, CCR1, CCR6, PTAFR, CXCR4, CCR8, PLXNB1, PLXND1

Column: 41598_2025_20307_MOESM1_ESM.xlsx-Table_S6-Cytokines_Li_et_al
Genes (427): NAMPT, INHA, NENF, HBEGF, INSL6, IFNK, BMP6, LACRT, PYY, FGF1, CCL16, TGFB3, CGA, GALP, AGRP, AREG, PDGFRL, BMP5, CCL17, PF4V1, IFNA2, OSTN, GKN1, VEGFA, RLN3, GDF6, IFNA5, GDNF, FGF14, IL18, FGF21, IFNW1, GDF3, ADM, IL25, SEMA6D, IFNA6, BMP8B, EREG, CGB7, IL16, PDGFRA, IL24, IFNA4, GDF11, GDF5, GNRH1, IL33, ADM2, TAC1, THPO, FGF7, ADIPOQ, IFNA13, CHGA, PRL, FGF8, CD70, AGT, PGF, PDGFRB, PENK, CCL8, EPO, IFNA7, IL19, CCL3L3, CALCA, IL27, TNFSF13, SEMA3F, GDF1, CAMP, PF4, LECT2, BMP2, DEFA3, SEMA6C, IL12B, BMP8A, REG1A, JAG1, CD320, GDF10, CRIPTO, CER1, DEFB1, UCN2, NUDT6, QRFP, LEP, GPI, NMB, SCGB3A1, FAM3C, INHBB, CXCL5, IFNA17, IL1RN, LTA, LTBP4, BMP15, GRN, IFNB1, SEMA6A, IL15, IGF1, INS, IL3, EDN1, IL17F, FLT3LG, NRG1, GH1, SCT, CCL21, UCN3, CCN1, CCL25, CMTM2, SEMA3G, GAL, INSL5, GAST, TNFSF14, IFNA14, TNFSF11, TNFSF13B, MIF, GDF9, MIA, CLEC11A, FAM3D, FGF22, TNFSF12, IL34, BMP1, CCL4, CXCL11, TNC, IL1A, PDGFB, FGF9, CMTM4, IFNA16, VEGFB, PROK2, NDP, FASLG, GNRH2, IL26, NTF4, TGFB1, CGB2, CSF2, FGF17, NGF, PPBP, SEMA5B, FGF10, IL17A, AMBN, SEMA4B, EGF, SPP1, NRG3, MLN, ADA2, ESM1, TNFSF8, GDF15, RETN, OSM, SAA1, IFNA10, PPY, RLN1, AMELX, PDGFD, HDGF, AVP, CXCL14, CCL14, IL17C, IL6, LIF, TNFSF18, SLURP1, CCL26, FAM3B, EPGN, PDYN, ANGPTL5, NTF3, CTF1, VGF, GHRH, CD40LG, NODAL, SEMA3D, S100A6, CSF1, CCL27, BMP7, CCL4L2, GH2, CAT, UCN, CCL28, HTN3, STC2, IL9, CCL7, ANGPTL7, PTHLH, IL32, PDGFA, CMTM1, IL38, CLCF1, PTH, SEMA7A, INSL4, INS-IGF2, GDF7, UTS2, CXCL1, IL10, CSF3, LTBP2, KITLG, HAMP, PROK1, IL6ST, RABEP2, PTH2, PSPN, PTN, CXCL17, CCL13, PLAU, IL13, CRH, IGF2, CCL22, IAPP, FGF3, CHGB, SEMA3B, CXCL3, PRLH, IFNA8, XCL1, SEMA3E, PNOC, RLN2, KL, CCL5, GREM2, GPHB5, MSTN, IL7, C5, CCL20, SEMA4A, TNF, FSHB, IL12A, OGN, DKK1, LTBP1, SLIT1, DEFB103A, NPY, FGF6, TRH, CSH2, SLIT2, IFNA21, SST, DEFA1, VIP, CORT, CMTM5, FIGNL2, LEFTY1, RABEP1, OXT, CCL24, BTC, NPPA, CCL19, SEMA3C, FGF20, FGF16, BDNF, TNFSF4, FGF4, BMP4, NPPC, SEMA5A, CCL15, APLN, FGF18, RNASE2, CXCL13, XCL2, INHBE, IFNG, GMFB, CCN2, IL23A, IL17D, SEMA6B, IL21, CKLF, CXCL16, CGB5, FGF23, SEMA4G, GCG, IL11, GDF2, GPHA2, SAA2, CALCB, HGF, TNFRSF11B, VEGFC, CXCL6, GHRL, TNFSF15, CX3CL1, CSHL1, GREM1, TNFSF9, MDK, SBDS, LRSAM1, IL2, CSPG5, STC1, CGB8, CCL2, TGFA, NPPB, C3, AZU1, ARTN, FGF12, PMCH, DEFB104A, POMC, CCL3, CSH1, FGF13, TGFB2, GMFG, IL31, JAG2, IL17B, BMP3, LEFTY2, CCL18, CCL23, SEMA3A, LTB, FGF5, RETNLB, TSHB, NPFF, CTSG, SCG2, EBI3, CXCL2, TG, CMA1, DEFA5, EDN3, SEMA4D, LTBP3, CCL11, CXCL12, CGB1, CMTM3, IL1B, OSGIN1, NRTN, GRP, INHBA, IL22, FGF2, GUCA2A, IL20, GIP, PDGFC, TSLP, LHB, NRG2, CCK, CXCL9, CMTM7, AMH, IL5, IFNA1, FGF19, CMTM6, NRG4, CCL1, BMP10, SEMA4C, INSL3, IFNE, CXCL10, INHBC, CMTM8, TNFSF10, FGF11, TOR2A, TYMP, SECTM1, EDN2, TXLNA, IL4, SEMA4F, NTS, CNTF

Column: 41598_2025_20307_MOESM1_ESM.xlsx-Table_S6-Cytokine_Receptors_Li_et_al
Genes (294): IL9R, IL33R, ACVR2B, IL17RB, CCR6, PPARG, LHCGR, APLNR, HTR3D, PTGFR, TNFRSF25, NR1H4, SDC1, IL6R, NR2E1, MPL, OPRD1, PTGER4, PLXNC1, TNFRSF12A, MC1R, RXFP1, IL10RA, IGF2R, PTGDR, PTGER3, CRLF1, ACVR1C, IL2RB, HNF4G, S1PR2, RARG, PLXND1, S1PR1, NR3C2, GCGR, RXRA, TNFRSF1A, CCR8, FLT3, MC3R, IL7R, VDR, XCR1, AR, NR0B1, RORC, IFNGR2, TNFRSF13C, BMPR2, NPR3, TNFRSF11A, FGFRL1, PRLHR, VIPR2, IL12RB2, IL1R2, RARB, FGFR3, ESR2, IL1RAP, AGTR1, IL22RA1, OSMR, CRLF3, HTR3B, ADIPOR1, TNFRSF10B, ESRRA, IL3RA, TEK, CCR3, ACVR2A, PLXNB1, CCR4, C3AR1, FPR2, RXFP3, IL21R, OPRL1, SDC2, TSHR, PPARD, ANGPTL6, IL17RC, GALR2, PLXNA2, NR4A2, IL17RA, IL11RA, BMPR1B, GALR3, FGFR4, RXRB, HNF4A, NR2F2, HTR3E, CCR9, CYSLTR1, FPR1, IL13RA1, TNFRSF21, GPR33, IL1R1, GNRHR, LGR4, LTB4R2, TNFRSF17, PLXNB3, IL17RD, IFNAR1, NMBR, NR3C1, IL20RA, IL27RA, FLT1, IL20RB, IL10RB, AGTR2, IL5RA, CSF2RA, OPRM1, TNFRSF8, TNFRSF10D, AVPR1A, SDC3, CRHR2, IL4R, RARA, TNFRSF1B, ROBO3, RXRG, AVPR1B, HTR3A, EPOR, NR1H3, NR1D2, TACR1, TNFRSF19, IL2RG, CYSLTR2, NPR1, IL23R, OPRK1, FGFR2, NR6A1, SSTR5, GLP2R, PRLR, CMKLR1, THRB, FGFR1, MTNR1B, IGF1R, ANGPT1, PGR, CXCR5, MC4R, OGFR, TIE1, PLAUR, IL13RA2, CX3CR1, ROBO2, EGFR, FSHR, PLXNA3, PTGDS, TNFRSF4, LTBR, EDNRA, PTGER2, NR2C2, NRP2, ACVRL1, RORB, CALCRL, IL15RA, ESRRG, ACVR1B, TGFBR3, LIFR, SDC4, LEPR, ANGPTL2, TNFRSF10A, IL18RAP, NR2C1, EDNRB, SSTR2, CCR1, NR5A2, IL36R, FLT4, INSR, CD40, GPR32, NR2F6, PLXNA1, PGRMC2, NRP1, GHSR, CCRL2, TUBB3, TGFBR1, ANGPTL3, BMPR1A, MLNR, NR1I3, SORT1, SSTR1, CXCR3, ESRRB, CCR5, CCR7, PTGER1, MCHR2, IL12RB1, RORA, LTB4R, ANGPTL1, LGR6, GIPR, NGFR, IL18R1, ANGPTL4, CRHR1, OXTR, C5AR1, IFNAR2, NR1I2, CNTFR, IL22RA2, PTH2R, RXFP2, AVPR2, TNFRSF14, TNFRSF6B, KDR, TNFRSF13B, CRIM1, CXCR6, ADRB2, CRLF2, PTH1R, MCHR1, ADRB1, CSF3R, MTNR1A, IL2RA, GHR, TNFRSF10C, ADCYAP1R1, CALCR, TGFBR2, AMHR2, CSF1R, IL17RE, NR2E3, NR1D1, ESR1, TNFRSF18, CCR10, IFNGR1, ENG, ROBO1, PLXNB2, ANGPT4, PPARA, NR4A1, NR1H2, GPR17, MC2R, BRD8, NR0B2, PLXNA4, NR4A3, THRA, GHRHR, NR2F1, IL31RA, CXCR4, NR5A1, SCTR, LGR5, HTR3C, VIPR1, GLP1R, MET, TNFRSF9, TRHR, PTAFR, CSF2RB, ADIPOR2

Column: 41598_2025_20307_MOESM1_ESM.xlsx-Table_S6-Interferons_Li_et_al
Genes (17): IFNA7, IFNA2, IFNA13, IFNG, IFNE, IFNA4, IFNA17, IFNA14, IFNA21, IFNA16, IFNA6, IFNA5, IFNA8, IFNA10, IFNB1, IFNW1, IFNK

Column: 41598_2025_20307_MOESM1_ESM.xlsx-Table_S6-Interleukins_Li_et_al
Genes (38): IL11, IL7, IL16, IL23A, IL13, IL12A, IL26, IL1B, IL6ST, IL1RN, IL34, IL6, IL33, IL4, IL9, IL17C, IL15, IL25, IL17A, IL22, IL5, IL2, IL17D, IL31, IL38, IL17B, IL17F, IL19, IL21, IL3, IL18, IL1A, IL12B, IL32, IL20, IL24, TXLNA, IL27

Column: 41598_2025_20307_MOESM1_ESM.xlsx-Table_S6-Interleukins_Receptor_Li_et_al
Genes (37): IL7R, IL2RG, IL2RB, IL17RA, IL20RB, IL17RD, IL1R2, IL1R1, IL12RB2, IL17RE, IL22RA2, IL11RA, IL10RA, IL17RC, IL21R, IL5RA, IL13RA1, IL22RA1, IL36R, IL18R1, IL13RA2, IL15RA, IL3RA, IL2RA, IL20RA, IL4R, IL31RA, IL18RAP, IL33R, IL27RA, IL10RB, IL9R, IL6R, IL12RB1, IL23R, IL1RAP, IL17RB

Column: 41598_2025_20307_MOESM1_ESM.xlsx-Table_S6-Natural_Killer_Cell_Cytotoxicity_Li_et_al
Genes (127): CD247, CD48, PIK3CB, IFNAR1, PPP3R2, PIK3R5, SYK, ULBP3, ULBP1, PIK3CA, RAF1, TYROBP, NCR1, KIR2DL1, NCR2, PLCG2, HLA-A, HLA-E, PRKCG, SH2D1A, SHC1, IFNA8, FASLG, IFNB1, PIK3CG, MICB, IFNA7, FCER1G, PPP3CC, SHC2, NCR3, IFNA14, PRF1, TNFRSF10C, KIR3DL2, GRB2, TNF, SH2D1B, MAP2K2, TNFRSF10B, IFNA5, NFAT5, VAV1, CSF2, CASP3, SOS1, PPP3R1, IFNGR1, IFNA2, HLA-B, RAC2, IFNG, PIK3R3, KRAS, IFNA21, TNFSF10, LCK, BRAF, NFATC1, IFNA17, HLA-G, KIR3DL1, KLRC3, LAT, KLRK1, IFNA10, RAC1, MAPK1, HRAS, LCP2, SH3BP2, FYN, PIK3CD, NFATC2, SHC3, MAPK3, CHP2, PIK3R2, KIR2DL4, PAK1, PIK3R1, BID, IFNGR2, ICAM1, ZAP70, SHC4, NFATC3, IFNA6, KLRD1, PTPN11, ULBP2, NRAS, PTPN6, PPP3CB, HCST, NFATC4, ARAF, TNFRSF10A, GZMB, HLA-C, FAS, CD244, FCGR3A, ITGB2, VAV2, PRKCA, IFNAR2, IFNA1, ITGAL, MICA, KIR2DL3, IFNA16, FCGR3B, KLRC1, TNFRSF10D, ICAM2, PLCG1, IFNA4, PTK2B, KLRC2, VAV3, PPP3CA, MAP2K1, RAC3, PRKCB, SOS2, IFNA13

Column: 41598_2025_20307_MOESM1_ESM.xlsx-Table_S6-TCR_signaling_Pathway_Li_et_al
Genes (92): TEC, CBL, KRAS, CTLA4, PDK1, SOS2, BCL10, FOS, TNF, CD3D, PPP3CC, CD40LG, IL5, PIK3R5, LAT, LCP2, IKBKG, NFATC1, CD4, IKBKB, IL2, CD8A, CHP2, PIK3CA, MAP3K14, CBLB, CD28, NCK1, PIK3CB, RELA, GRAP2, PPP3R2, NFKBIB, LCK, PAK2, PLCG1, NFAT5, IL10, PAK6, IL4, CDK4, CDC42, NCK2, HRAS, PIK3R2, CHUK, AKT3, NFKBIE, VAV2, PAK3, NFATC4, GRB2, CSF2, NFKBIA, PPP3CA, PRKCQ, PIK3CG, CARD11, RASGRP1, ITK, PTPN6, JUN, MALT1, NFATC2, PPP3CB, PDCD1, AKT1, VAV1, VAV3, PAK1, CD8B, PPP3R1, PIK3R3, NFKB1, SOS1, PAK4, ICOS, AKT2, CD3G, FYN, CD247, PIK3CD, ZAP70, NFATC3, MAP3K8, CD3E, PTPRC, RHOA, PIK3R1, CBLC, NRAS, IFNG

Column: 41598_2025_20307_MOESM1_ESM.xlsx-Table_S6-TGFb_Family_Member_Li_et_al
Genes (33): INHA, BMP10, GDF3, LEFTY1, GDNF, GDF9, BMP3, BMP1, GDF7, GDF15, BMP8B, TGFB3, LEFTY2, BMP7, NODAL, BMP6, BMP8A, TGFB2, GDF2, INHBA, BMP5, GDF1, INHBE, GDF6, BMP4, GDF10, INHBC, INHBB, GDF11, BMP15, GDF5, BMP2, TGFB1

Column: 41598_2025_20307_MOESM1_ESM.xlsx-Table_S6-TGFb_Family_Member_Receptor_Li_et_al
Genes (12): BMPR1A, ACVR1C, BMPR1B, AMHR2, ACVR2A, ACVR2B, TGFBR3, BMPR2, TGFBR2, TGFBR1, ACVRL1, ACVR1B

Column: 41598_2025_20307_MOESM1_ESM.xlsx-Table_S6-TNF_Family_Members_Li_et_al
Genes (12): TNFSF13, TNFSF18, TNFSF11, TNFSF13B, TNFRSF11B, TNFSF12, TNFSF8, TNFSF9, TNFSF10, TNFSF14, TNFSF15, TNFSF4

Column: 41598_2025_20307_MOESM1_ESM.xlsx-Table_S6-TNF_Family_Members_Receptors_Li_et_al
Genes (19): TNFRSF10B, TNFRSF6B, TNFRSF19, TNFRSF4, TNFRSF12A, TNFRSF18, TNFRSF1A, TNFRSF8, TNFRSF9, TNFRSF11A, TNFRSF17, TNFRSF21, TNFRSF13B, TNFRSF1B, TNFRSF25, TNFRSF10C, TNFRSF10D, TNFRSF14, TNFRSF13C

Column: 41598_2025_20307_MOESM1_ESM.xlsx-Table_S6-T_cell_accumulation_Peng_et_al
Genes (17): TAP1, CBLB, TBC1D22A, BTG2, NPTXR, SEMA4D, ENTPD1, CCL1, JUN, DGKA, WNT10B, EGR2, F11R, FYN, HIPK2, DGKZ, STEEP1

Column: 41598_2025_20307_MOESM1_ESM.xlsx-Table_S6-T_cell_exhaustion_Peng_et_al
Genes (50): BTG1, DUSP1, CTSS, NR4A3, SKI, TNFAIP3, CD69, RGS1, TRIM15, BCKDHB, CYSLTR2, RNF166, INSYN2B, SPATA20, CCL4, VPS37B, HSPA1B, SYCP2L, HSPA1A, ABI3, DEDD2, TNN, CPEB1, SPP1, NR4A2, DSEL, SLC14A1, DHX58, SFN, CCL3L3, TMEM88, RGS2, MACC1, POU6F1, IFIT1B, RGS16, C1QC, IFIT3, ADRB2, FOSB, DUSP26, CUEDC1, RTP4, CAMK2N1, ABCB1, SAMD3, TF, ADSS1, JUN, CCL5

Column: 41598_2025_20307_MOESM1_ESM.xlsx-Table_S6-T_cell_regulatory_Peng_et_al
Genes (50): MAF, ARHGAP20, CD83, RLN3, ZSCAN29, ANKRD55, PHLPP1, FOXP3, LRRC32, RRAGD, IKZF2, CCR8, LY96, PENK, PTPRJ, IL1R2, TTC39C, SAMD9L, DUSP4, WLS, CXCL10, ECM1, GPR52, TNFRSF8, SCIN, LDLRAD4, CORO2A, ANKRD12, IL10, NEB, SLC14A1, CCR6, ITGAE, CD80, MYO1E, IL18R1, ITGB8, IFITM3, FHIP1A, CD200R1, PLAGL1, NT5E, RTP4, GPR83, IKZF4, TRAT1, NIBAN1, SLC9A7, IFNGR1, JUN

Column: 41598_2025_20307_MOESM1_ESM.xlsx-Table_S6-ICB_resistance_Peng_et_al
Genes (50): FSCN1, CLEC12A, RTP4, FCGR3B, LYZ, HLA-DRB5, CYBB, FOLR2, FAM81A, CXCL10, DPT, CCR2, PTPRC, MS4A7, IFI44, SPP1, PLD4, XAF1, KCNJ13, CD84, PSMB9, SLC7A8, GXYLT2, HLA-DQA1, PLXNC1, TYROBP, ZBP1, IRF4, IFI16, ADGRE1, CLEC7A, FCER1G, OAS2, HLA-DQB1, MGLL, TGFBI, CCR5, IRGM, IL7R, LPAR4, CD74, USP18, CD180, SERPINB2, CTSS, CCL3L3, CD53, PDE8A, CYTH4, FCGR3A

Column: 41598_2025_20307_MOESM1_ESM.xlsx-Table_S6-MDSC_Peng_et_al
Genes (49): CCNB1, SFRP1, ITGA2, S100A16, SPANXB1, DCBLD2, TM4SF1, CT45A5, COL9A3, MAGEA4, RRM2, IGFBP3, PAGE5, BMP2, ID1, MAGEA3, YAP1, KRT18, MAGEC2, IL13RA2, WWTR1, HAS2, PRAME, POPDC3, KRT6B, XAGE1B, MRGPRX3, CT45A1, SERPINE2, MAGEA2, APOBEC3B, TNC, UBE2C, LCN2, GTSF1, TUBB3, CTHRC1, CNN3, AKAP12, FAT1, PMEPA1, ASPM, BEX3, S100A13, SERPINA3, DKK1, SPOCK1, MOCOS, FDCSP

Column: 41598_2025_20307_MOESM1_ESM.xlsx-Table_S6-TAM_Peng_et_al
Genes (50): GALNT18, ESPNL, SH3BP4, MS4A6A, CD1E, MOCOS, IPCEF1, SYT17, CRH, RAB30, FOXQ1, PPP1R14A, RGS18, ENTREP1, TMIGD3, IL17RB, CCL18, FCER1A, RAB33A, CDR2L, F13A1, GATM, CCL13, CALCRL, PARM1, RNASE1, PCED1B, DHRS2, CMTM8, STAB1, ALOX15, ZNF366, CCL23, GPT, FABP4, PALLD, RAMP1, PON2, DUOXA1, ABCC4, RRS1, MAOA, QPRT, PDGFC, RASAL1, MAP4K1, CD1A, CCL17, ITM2C, CCL26

Column: 41598_2025_20307_MOESM1_ESM.xlsx-Table_S6-CAF_Peng_et_al
Genes (48): COL6A3, FBN1, AEBP1, PLAT, MXRA5, CTHRC1, COL8A1, ISLR, DKK3, COL12A1, SPARC, TIMP1, DCN, CTSK, FBLN1, GREM1, C11orf96, THBS2, SERPINF1, LUM, C1R, MMP1, TMEM158, COL1A2, CXCL1, RARRES2, EFEMP1, SFRP2, CCN1, ADAMDEC1, TIMP2, IGFBP5, MMP3, CHI3L1, COL5A2, CRISPLD2, COL3A1, VCAN, C1S, CXCL14, COL6A1, COL1A1, THY1, COL5A1, C3, BGN, PCOLCE, SULF1

Column: 41598_2025_20307_MOESM1_ESM.xlsx-Table_S6-T_cell_probe_Jeschke_et_al
Genes (23): CD3D, OSM, PPP1R16B, ALDH1A3, PTPRCAP, PCED1B, MT3, SEMA3B, INA, LCK, BIN2, S1PR4, VAV1, KLHL6, CD6, SH2D3C, VSX1, ADA, SHANK2, RASSF1, LAT, NCKAP1L, DRD4

Column: 41598_2025_20307_MOESM1_ESM.xlsx-Table_S6-MeTIL_Jeschke_et_al
Genes (5): KLHL6, INA, SEMA3B, PTPRCAP, RASSF1

Column: 41598_2025_20307_MOESM1_ESM.xlsx-Table_S6-Cholesterol_Biosynthesis
Genes (24): NSDHL, LSS, HMGCR, FDPS, IDI1, HMGCS1, GGPS1, SOAT1, TM7SF2, EBP, MVK, DHCR24, CYP51A1, FDFT1, ACAT2, SQLE, PMVK, SC5D, LBR, MSMO1, LIPA, MVD, HSD17B7, DHCR7

Column: 41598_2025_20307_MOESM1_ESM.xlsx-Table_S6-Citric_Acid_Cycle
Genes (32): IDH2, ACO2, PDHX, OGDH, FH, IDH3G, IDH3A, OGDHL, DLAT, IDH1, MPC1, IDH3B, ACLY, DLD, CS, SDHB, SUCLA2, ACO1, PC, SDHD, PDHA1, SDHC, MDH2, SUCLG1, SDHA, PCK1, DLST, PCK2, PDHB, PDHA2, MDH1, SUCLG2

Column: 41598_2025_20307_MOESM1_ESM.xlsx-Table_S6-Cyclooxygenase_Arachidonic_Acid_Metabolism
Genes (6): PLA2G4A, PTGS2, MKNK1, PTGS1, VIM, ANXA1

Column: 41598_2025_20307_MOESM1_ESM.xlsx-Table_S6-Prostaglandin_Biosynthesis
Genes (10): HPGDS, AKR1B1, AKR1C3, PTGES2, AKR1A1, PTGDS, PRXL2B, CBR1, PTGES, PTGES3

Column: 41598_2025_20307_MOESM1_ESM.xlsx-Table_S6-Purine_Biosynthesis
Genes (20): IMPDH2, PAICS, GART, PRPS1L1, AK5, ADSS2, PRPS1, AK3, AK1, AK4, ADSS1, GMPS, PRPS2, TAF9, ADSL, PPAT, IMPDH1, ATIC, PFAS, AK2

Column: 41598_2025_20307_MOESM1_ESM.xlsx-Table_S6-Pyrimidine_Biosynthesis
Genes (12): NME2, CMPK2, NME1, DHODH, NME4, NME6, UMPS, CMPK1, CTPS2, CAD, NME3, CTPS1

Column: 41598_2025_20307_MOESM1_ESM.xlsx-Table_S6-Epinephrine_Biosynthesis
Genes (6): DDC, PNMT, DBH, TH, SLC18A2, QDPR

Column: 41598_2025_20307_MOESM1_ESM.xlsx-Table_S6-Norepinephrine_Biosynthesis
Genes (5): TH, DDC, QDPR, SLC18A2, DBH

Column: 41598_2025_20307_MOESM1_ESM.xlsx-Table_S6-Fatty_Acid_Degradation
Genes (65): ADH4, ETFB, ACAT1, HADH, CPT1B, ACAD9, ACOX1, CPT2, ACADM, HADHB, CPT1C, ECHS1, ACAA1, ALDH2, ECI1, ETFDH, PEX11G, PEX13, ACSL6, ACSM2A, CYP4A11, ADH7, PEX14, ACOX3, ACSM4, ACSS3, ADH1A, ACAT2, ACADSB, ACSL4, ABCD1, ACSBG1, ALDH7A1, ACSL3, ACSL1, ACSS1, ACSS2, ADH1B, ADH1C, ACSM2B, HSD17B10, SLC25A20, ADH6, EHHADH, HADHA, ACADS, ACAA2, ALDH1B1, ECI2, ABCD2, ALDH3A2, ACSM3, CROT, CYP4A22, ACSL5, GCDH, ACSM1, ETFA, ACSBG2, CPT1A, ACADVL, ALDH9A1, ACADL, CRAT, ADH5

Column: 41598_2025_20307_MOESM1_ESM.xlsx-Table_S6-Fatty_Acid_Elongation
Genes (33): PPT2, OLAH, OXSM, ACOT7, ACOT2, ELOVL5, ACAA2, FASN, HADHB, ELOVL3, HACD4, HADHA, ELOVL7, PPT1, ACACA, TECR, ELOVL2, MCAT, ELOVL1, ACACB, HACD1, ELOVL6, MECR, ELOVL4, HSD17B12, ACOT1, ACOT4, ACLY, HACD2, ECHS1, HACD3, HSD17B10, HADH

Column: 41598_2025_20307_MOESM1_ESM.xlsx-Table_S6-Fatty_Acid_Biosynthesis
Genes (13): MCAT, ACACB, OXSM, ACSL3, OLAH, ACSL1, ACSL4, ACACA, ACSBG2, ACSBG1, FASN, ACSL5, ACSL6

Column: 41598_2025_20307_MOESM1_ESM.xlsx-Table_S6-Folate_One_Carbon_Metabolism
Genes (33): FTCD, SLC19A1, ALDH1L2, ATIC, SHMT2, SLC46A1, GCSH, FPGS, DHFR2, SARDH, MTHFD2L, SLC25A32, DLD, AMT, GART, MTHFS, MTR, MTHFR, FOLH1, DMGDH, ALDH1L1, DHFR, FOLR2, TYMS, MTHFD2, GGH, SHMT1, MTFMT, MTRR, GLDC, MTHFD1L, FOLR1, MTHFD1

Column: 41598_2025_20307_MOESM1_ESM.xlsx-Table_S6-Folate_biosynthesis
Genes (14): ALPG, GGH, FPGS, ALPP, PTS, DHFR, ALPL, ALPI, QDPR, MOCS2, MOCS1, GCH1, DHFR2, SPR

Column: 41598_2025_20307_MOESM1_ESM.xlsx-Table_S6-Gluconeogenesis
Genes (75): ACSS2, DLAT, PDHA2, PGM1, G6PC3, ACSS1, PKLR, ALDH1B1, ALDH9A1, HKDC1, PDHB, LDHA, ALDH2, ADH5, ADH7, HK2, FBP2, ALDH3A2, ADH1A, LDHAL6A, PGK1, GCK, SLC37A4, PGAM2, ADH6, ADH4, ALDH3B1, SLC25A11, ALDH7A1, SLC2A2, ADH1C, ALDOC, GAPDHS, MDH2, TPI1, PFKP, ENO1, PCK2, GPI, AKR1A1, HK1, GOT2, PGAM4, PCK1, ALDH3A1, GAPDH, MPC1, ALDH3B2, G6PC1, ALDH1A3, ALDOA, LDHC, HK3, PC, LDHB, LDHAL6B, PGM2, G6PC2, PFKL, PGK2, PFKFB1, ADH1B, PDHA1, ALDOB, FBP1, PANK1, DLD, ADPGK, BPGM, PFKM, ENO3, ENO2, GOT1, PGAM1, GALM

Column: 41598_2025_20307_MOESM1_ESM.xlsx-Table_S6-Glycolysis
Genes (71): ACSS2, ALDOC, ALDOA, AKR1A1, ADH4, ALDH3B2, FBP1, ALDH3A1, PFKM, DLD, PFKP, ALDH1A3, PCK2, PFKFB1, PGAM2, HK1, PDHA2, ACSS1, PGM2, LDHA, PGK2, PGK1, PGM1, G6PC2, PDHB, GAPDH, ALDH7A1, ALDH2, PKLR, ENO1, FBP2, ENO3, PFKFB2, PFKL, ADH5, LDHC, PFKFB4, HKDC1, LDHAL6A, ADH6, PFKFB3, ADH1C, ADH1A, LDHAL6B, PDHA1, ENO2, GCK, PANK1, HK2, PCK1, HK3, ADH7, PKM, DLAT, GPI, SLC2A2, LDHB, PGAM1, PGAM4, ALDOB, TPI1, GAPDHS, ADH1B, ALDH1B1, ALDH9A1, BPGM, GALM, ADPGK, ALDH3A2, G6PC1, ALDH3B1

Column: 41598_2025_20307_MOESM1_ESM.xlsx-Table_S6-Glycogen_Biosynthesis
Genes (18): PGM2, GBE1, PPP1CB, GYG1, PPP1R3D, PPP1R3A, GSK3B, PPP1R3E, PPP1CC, GCK, GYS2, PGM3, GSK3A, GYS1, PPP1CA, PGM1, PPP1R3B, PPP1R3C

Column: 41598_2025_20307_MOESM1_ESM.xlsx-Table_S6-Glycogen_Degradation
Genes (24): PPP1R3B, CALM3, PPP1R3D, AGL, PPP1R3C, PPP1CC, G6PC1, PHKG1, PHKA1, PHKG2, PGM3, CALM2, PPP1CB, PHKA2, PGM1, CALM1, PPP1R3A, PPP1R3E, PYGL, PPP1CA, PHKB, PYGM, PGM2, PYGB

Column: 41598_2025_20307_MOESM1_ESM.xlsx-Table_S6-Heme_Biosynthesis; 41598_2025_20307_MOESM1_ESM.xlsx-Table_S11-sig_names
Genes (9): FECH, UROD, ALAS1, ALAS2, CPOX, PPOX, UROS, HMBS, ALAD

Column: 41598_2025_20307_MOESM1_ESM.xlsx-Table_S6-Hexosamine_Biosynthesis
Genes (7): OGT, GPI, PGM3, UAP1, GNPNAT1, OGA, GFPT1

Column: 41598_2025_20307_MOESM1_ESM.xlsx-Table_S6-Homocysteine_Biosynthesis
Genes (18): PRMT1, PNMT, MRM2, COMT, SUV39H2, GAMT, PEMT, DOT1L, RNMT, PRMT5, CARM1, MTHFR, SETDB1, PCMT1, AHCY, NNMT, PRMT6, HNMT

Column: 41598_2025_20307_MOESM1_ESM.xlsx-Table_S6-Remethylation
Genes (10): MAT2A, CHDH, MTHFR, AHCY, PEMT, MTRR, MTR, MAT2B, BHMT, ALDH7A1

Column: 41598_2025_20307_MOESM1_ESM.xlsx-Table_S6-Ketone_Biosynthesis_and_Metabolism
Genes (10): BDH2, OXCT1, HMGCL, HMGCS1, BDH1, HMGCS2, AACS, OXCT2, ACAT2, ACAT1

Column: 41598_2025_20307_MOESM1_ESM.xlsx-Table_S6-Kynurenine_Metabolism
Genes (12): IDO1, GOT2, ACMSD, KYAT1, TDO2, HAAO, IDO2, AADAT, AFMID, KYAT3, KYNU, KMO

Column: 41598_2025_20307_MOESM1_ESM.xlsx-Table_S6-Methionine_Cycle
Genes (48): PCMT1, COMT, MTHFR, GAMT, MSRB3, NNMT, EZH2, IL4I1, DOT1L, SMYD2, MAT2A, PRMT1, PRMT6, PNMT, SUV39H1, SRM, SETDB1, MAT1A, PRMT5, PEMT, MSRB2, PRMT2, AHCY, SETD7, CARM1, GNMT, RNMT, MRM2, BHMT, CTH, DNMT3B, PRMT3, SMS, DNMT1, CBS, HNMT, AMD1, MTR, MTRR, SUV39H2, CHDH, MAT2B, PRMT7, KMT5A, DNMT3A, SHMT1, MTAP, MTFMT

Column: 41598_2025_20307_MOESM1_ESM.xlsx-Table_S6-Pentose_Phosphate
Genes (30): RBKS, GLYCTK, DERA, PFKP, RPIA, GPI, TKTL2, RPEL1, PFKM, PRPS1, ALDOA, IDNK, PRPS1L1, PRPS2, TKTL1, PGLS, FBP1, TALDO1, PFKL, PGD, RPE, RGN, H6PD, G6PD, TKT, PGM2, PGM1, ALDOC, ALDOB, FBP2

Column: 41598_2025_20307_MOESM1_ESM.xlsx-Table_S6-Nicotinamide_Adenine_Metabolism
Genes (18): MDH1, GOT1, SLC25A12, SLC5A8, SLC25A13, GAPDH, SLC36A4, GOT2, SLC7A5, NNT, GPD2, SLC1A3, NADK2, GPD1, SLC25A11, NADK, MDH2, SLC22A13

Column: 41598_2025_20307_MOESM1_ESM.xlsx-Table_S6-ADP_Ribosylation
Genes (26): CHFR, ZC3HAV1, APLF, PARP10, PARP3, TNKS, PARP15, PARP12, PARP1, MACROD2, TIPARP, CD38, PARP9, PARP16, TNKS2, PARP14, OARD1, PARP11, PARG, PARP6, PARP2, BST1, RNF146, PARP8, MACROD1, PARP4

Column: 41598_2025_20307_MOESM1_ESM.xlsx-Table_S6-Nicotinamide_Adenine_Dinucleotide_Biosynthesis
Genes (9): NMRK2, NAMPT, NMNAT2, NAPRT, NMRK1, NADSYN1, QPRT, NMNAT3, NMNAT1

Column: 41598_2025_20307_MOESM1_ESM.xlsx-Table_S6-Nicotinate_and_Nicotinamide_Metabolism
Genes (29): NT5C2, NAPRT, NMNAT3, AOX1, ENPP3, BST1, NAMPT, NMNAT1, PNP, NT5C, QPRT, NNMT, NMRK1, NT5C3B, NT5C1B-RDH14, NT5C1B, NMRK2, ENPP1, NT5C1A, NT5M, NT5E, NADSYN1, CD38, NMNAT2, NADK2, NT5C3A, NADK, NNT, NUDT12

Column: 41598_2025_20307_MOESM1_ESM.xlsx-Table_S6-Sirtuin_Nicotinamide_Metabolism
Genes (7): SIRT3, SIRT2, SIRT4, SIRT1, SIRT5, SIRT7, SIRT6

Column: 41598_2025_20307_MOESM1_ESM.xlsx-Table_S6-Polyamine_Biosynthesis
Genes (13): OAZ1, SRM, PAOX, MAT2B, AZIN1, SAT1, SMS, MAT2A, ODC1, SMOX, OAZ2, OAZ3, AMD1

Column: 41598_2025_20307_MOESM1_ESM.xlsx-Table_S6-Pyruvate_Metabolism
Genes (48): DLD, PDK4, PC, PDK2, AKR1B1, HAGH, ACACA, ACYP1, ALDH1B1, ACAT2, LDHAL6A, HAGHL, ACSS1, DLAT, PDHB, ACYP2, FH, ME2, PDP2, PDP1, ACAT1, PKM, PDK3, ME3, LDHC, ACSS2, LDHD, PDK1, ALDH3A2, ACOT12, ACACB, MDH2, ALDH9A1, GLO1, ME1, PCK1, MDH1, GRHPR, PDHA1, PDHA2, LDHA, LDHAL6B, ALDH7A1, ALDH2, LDHB, PDHX, PKLR, PCK2

Column: 41598_2025_20307_MOESM1_ESM.xlsx-Table_S6-Retinoic_Acid_Metabolism
Genes (18): CYP26C1, RDH10, ALDH1A3, STRA6, LRAT, CRABP2, RBP1, FABP5, TTR, CES1, CYP26A1, DHRS9, ALDH1A2, CYP26B1, RDH16, CRABP1, RBP4, ALDH1A1

Column: 41598_2025_20307_MOESM1_ESM.xlsx-Table_S6-Retinoid_Metabolism
Genes (15): LRAT, RDH11, RHO, OPN1SW, RBP1, OPN1MW, ABCA4, RDH10, RDH5, OPN1LW, RDH8, RPE65, RLBP1, RBP3, RDH12

Column: 41598_2025_20307_MOESM1_ESM.xlsx-Table_S6-Retinol_Metabolism
Genes (87): HSP90B1, BCO1, CYP3A5, CYP2S1, ERP29, CYP2A6, PPIB, UGT1A10, ALDH1A1, UGT1A4, DHRS3, SCARB1, ADH7, CYP26A1, CYP26B1, LRAT, AWAT1, UGT2B28, UGT1A5, CD36, PNPLA4, ADH1C, SDR16C5, DHRS9, ADH5, RBP2, RDH5, RETSAT, UGT2A2, UGT2A3, SDF2L1, PNLIP, DHRS4L2, CYP2B6, PDIA2, CYP2C8, RDH11, CYP3A4, CYP1A2, RDH8, UGT2B11, CYP1A1, CYP4A11, UGT1A7, RDH10, DNAJB11, RDH16, CYP3A43, UGT1A8, AKR1B10, RDH12, HSD17B6, PDIA6, CYP26C1, CYP2C9, CYP4A22, CYP2A13, UGT2B7, ADH4, AWAT2, AOX1, PDIA4, UGT2B17, RPE65, UGT2A1, CYP2C19, ABCA1, HYOU1, ADH1B, UGT1A3, ADH1A, CYP2C18, HSPA5, PNLIPRP2, UGT1A9, UGT2B15, ALDH1A2, CYP3A7, UGT2B4, DHRS4, UGT2B10, CYP2A7, DGAT1, UGT1A6, PLB1, ADH6, UGT1A1

Column: 41598_2025_20307_MOESM1_ESM.xlsx-Table_S6-Steroid_Hormone_Metabolism
Genes (60): CYP11B1, AKR1C1, CYP19A1, UGT2B10, AKR1C3, CYP7B1, CYP11A1, HSD17B2, SRD5A1, HSD17B8, HSD17B1, POR, HSD3B2, HSD17B7, UGT2A3, UGT2B4, HSD11B2, SULT2B1, CYP17A1, CYP3A7, UGT1A7, CYP11B2, HSD17B6, UGT1A1, UGT2B7, CYP21A2, HSD17B12, UGT2A2, AKR1C2, UGT2B11, CYP7A1, CYP1B1, UGT2A1, COMT, UGT2B17, AKR1D1, CYP3A4, HSD17B3, HSD11B1, STS, SULT1E1, SRD5A3, UGT1A5, UGT1A9, UGT1A6, UGT1A8, SRD5A2, CYP1A1, UGT1A4, FDXR, UGT1A3, CYP3A5, UGT1A10, UGT2B15, UGT2B28, FDX1, HSD3B1, AKR1C4, CYP3A43, STAR

Column: 41598_2025_20307_MOESM1_ESM.xlsx-Table_S6-Aldosterone_Biosynthesis
Genes (8): FDX1, CYP11B2, CYP21A2, CYP11A1, STAR, FDXR, POR, CYP11B1

Column: 41598_2025_20307_MOESM1_ESM.xlsx-Table_S6-Cortisol_Biosynthesis
Genes (11): STAR, CYP11A1, CYP17A1, FDX1, HSD3B2, CYP11B1, CYP11B2, HSD3B1, POR, CYP21A2, FDXR

Column: 41598_2025_20307_MOESM1_ESM.xlsx-Table_S6-Estradiol_Biosynthesis
Genes (15): SULT1E1, HSD3B1, FDXR, HSD3B2, STS, CYP17A1, HSD17B2, HSD17B1, CYP11A1, STAR, HSD17B3, FDX1, SULT2A1, CYP19A1, POR

Column: 41598_2025_20307_MOESM1_ESM.xlsx-Table_S6-Testosterone_Biosynthesis
Genes (14): SRD5A1, HSD17B3, STAR, CYP17A1, POR, FDX1, FDXR, CYP11A1, HSD3B1, STS, HSD17B2, SRD5A2, HSD3B2, SULT2A1

Column: 41598_2025_20307_MOESM1_ESM.xlsx-Table_S6-Urea_Cycle
Genes (14): ASS1, GLS2, ARG1, CPS1, ASL, SLC1A4, GOT2, ARG2, GPT, OTC, SLC1A5, SLC25A12, GLUD1, SLC25A15

Column: 41598_2025_20307_MOESM1_ESM.xlsx-Table_S6-Pentose_and_Glucuronate_Interconversions
Genes (36): AKR1B10, SORD, UGT2B15, UGT1A3, XYLB, UGT1A10, UGT1A4, DCXR, DHDH, UGT2B4, ALDH1B1, UGT2A1, UGT2B28, UGT2B10, UGT1A8, UGT2B11, UGT2B7, UGT1A6, UGT2A3, UGT2A2, UGT1A5, RPE, ALDH3A2, CRYL1, UGT2B17, UGT1A1, AKR1A1, UGT1A9, UGT1A7, GUSB, RPEL1, UGP2, ALDH2, KL, AKR1B1, UGDH

Column: 41598_2025_20307_MOESM1_ESM.xlsx-Table_S6-Fructose_and_Mannose_Metabolism
Genes (33): FCSK, GMDS, PFKFB2, TKFC, PMM1, PFKM, TPI1, GFUS, FBP1, ENOSF1, GMPPB, HKDC1, PFKL, PFKP, KHK, TIGAR, FPGT, ALDOC, AKR1B10, ALDOB, PFKFB4, ALDOA, PFKFB1, FBP2, MPI, HK2, HK3, AKR1B1, SORD, PFKFB3, PMM2, GMPPA, HK1

Column: 41598_2025_20307_MOESM1_ESM.xlsx-Table_S6-Galactose_Metabolism
Genes (31): HKDC1, GALM, GCK, GALK1, GALE, GANC, LCT, PFKP, GAA, GLB1, AKR1B10, B4GALT2, PFKM, HK2, SI, MGAM, G6PC3, LALBA, B4GALT1, PGM2, MGAM2, G6PC1, HK1, UGP2, GLA, PGM1, G6PC2, PFKL, GALT, AKR1B1, HK3

Column: 41598_2025_20307_MOESM1_ESM.xlsx-Table_S6-Ascorbate_and_Aldrate_Metabolism
Genes (27): MIOX, UGT1A6, UGT2A1, UGT1A5, UGT1A10, ALDH2, UGT2B10, UGT2A3, UGT1A8, UGT2A2, UGT2B11, UGDH, UGT2B7, RGN, UGT2B4, UGT2B28, UGT2B15, ALDH9A1, UGT2B17, UGT1A4, UGT1A3, UGT1A1, ALDH7A1, UGT1A7, UGT1A9, ALDH1B1, ALDH3A2

Column: 41598_2025_20307_MOESM1_ESM.xlsx-Table_S6-Starch_and_Suctose_Metabolism
Genes (36): GANC, TREH, PGM2, GAA, AGL, GYS2, HKDC1, AMY2A, PYGM, G6PC2, AMY2B, GBE1, AMY1B, GCK, HK2, GPI, UGP2, PYGB, GYG2, HK1, AMY1C, MGAM2, MGAM, ENPP1, PYGL, HK3, SI, G6PC1, PGM1, AMY1A, GYG1, PGM2L1, G6PC3, GBA3, GYS1, ENPP3

Column: 41598_2025_20307_MOESM1_ESM.xlsx-Table_S6-Amino_Sugar_and_Nucleotide_Sugar_Metabolism
Genes (48): RENBP, GMDS, GALE, GFPT1, CHIA, PGM3, AMDHD2, CYB5R3, GMPPB, GNPDA1, HK2, HEXA, NPL, GFPT2, UAP1L1, GMPPA, HK1, CYB5R1, GPI, PGM2, HK3, GNPDA2, GNE, UGP2, PMM2, CYB5R5, GALK1, HKDC1, UGDH, GFUS, GALT, UAP1, PMM1, NANS, NAGK, CHIT1, CMAS, PGM1, UXS1, FPGT, FCSK, GNPNAT1, MPI, CYB5R4, CYB5R2, NANP, GCK, HEXB
